Source: Rummagene, which extracts columns of genes from supplementary tables. Genes are given as human symbols even where the study used another organism, and not in the table's order.

Genes (6): ABCB11, ARG1, ATP8B1, DCDC2, NOTCH2, SERPINA1
Column: fped-08-00351.nxml--Variants

Paper: PMC7338938
